Paper: PMC8369949
Gene lists read by software from the paper's tables and supplementary files (Rummagene). Names were converted to human gene symbols, whatever the organism studied; row order is not kept.

Column: HEP4-5-1400-s003.docx-0-Gene
Caption: liver specimens. Mean Cq values of the studied genes are reported in Supporting Table **S1**  Table S1‐3  Click here for additional data file
Genes (11): CYP7B1, NR1H4, CYP8B1, CYP7A1, STAT3, FGFR4, IL6, NR0B2, SLC27A5, BAAT, SOCS3
